Paper: PMC6744450
Source: Rummagene, which extracts columns of genes from supplementary tables. Genes are given as human symbols even where the study used another organism, and not in the table's order.

Column: 41467_2019_12160_MOESM7_ESM.xlsx-RNASeq_5_FDR-Unnamed_0; 41467_2019_12160_MOESM7_ESM.xlsx-RNASeq_5_FDR-gene
Caption: Next to the expected downregulation of CD19 and CD20 (MS**4**)  Supplementary Data 4
Genes (126): AADACL3 ACSM6 ADA2 ADAMTS4 AQP5 ATP2A3 AWAT1 BAAT BTBD17 C1QL1 CD177 CD19 CD27 CD53 CD79A CD8A CDSN CEBPA CFAP100 CHIT1 CIMIP1 COL9A3 CRB1 CSF1 CSRNP1 CXCL16 CXCL8 CXCR4 DEPP1 DES DNAH2 ECEL1 ECM1 ELF5 FABP9 FCGR2B FDCSP GATA5 GPR15 GPR84 HAS1 HELZ2 HS3ST6 IFI27 IFI6 IFITM1 IGFBP3 IL2RB IL2RG IRF7 ITGAX ITGB2 JCHAIN KIAA1755 KLK11 KRT13 KRT15 KRT26 KRT28 KRT33A KRT35 KRT4 KRT72 KRT9 KRTAP1-3 KRTAP10-1 KRTAP10-10 KRTAP10-11 KRTAP10-12 KRTAP10-2 KRTAP10-4 KRTAP10-5 KRTAP10-9 KRTAP12-2 KRTAP2-4 KRTAP24-1 KRTAP26-1 KRTAP3-1 KRTAP3-3 KRTAP4-3 KRTAP4-5 KRTAP4-6 KRTAP4-9 KRTAP5-10 KRTAP5-5 KRTAP9-2 LCE1C LCE2B LSP1 MAB21L4 MMP10 MMP9 MS4A1 MT4 MZB1 OAS2 OSM OTOL1 OTOR PLAU PLAUR PNOC POU2AF1 PSAPL1 RAC2 RFLNA SBSPON SCGB2A1 SCTR SEMA6B SERPINE1 SIK1 SLAMF8 SLC13A2 SOCS3 SOSTDC1 SPINK5 STRA6 TAGAP TNFAIP3 TRHDE TYMP VWA3A WDR64 XIRP1 ZFP36

Column: 41467_2019_12160_MOESM5_ESM.xlsx-Proteomics-Unnamed_0; 41467_2019_12160_MOESM5_ESM.xlsx-Proteomics-Gene
Caption: identified as significantly regulated by MCM in both the RNA-seq and proteomics results. Additionally, 80**2**  Supplementary Data 2
Genes (1554): A2M AAMP AARS1 AARS2 AASDHPPT ABCB7 ABCB8 ABCC4 ABCF2 ABCF3 ABCG1 ABHD10 ABHD12 ABRAXAS2 ACAA2 ACAD9 ACADSB ACADVL ACAP1 ACOT13 ACOT7 ACOT9 ACP6 ACSF2 ACSF3 ACSL1 ACSL4 ACTN4 ACTR1B ACY1 ADAR ADGRE5 ADISSP ADPGK ADPRH ADSL ADSS2 AFP AGFG2 AGK AGL AGPAT3 AGPAT5 AGRN AHCTF1 AHCYL1 AHNAK AHSA1 AHSG AK2 AK3 AKAP8L AKT2 ALDH16A1 ALDH5A1 ALDH6A1 ALG2 ALOX5 ALOX5AP ALPK1 ALYREF ANKHD1 ANKRD13A ANKRD17 ANO6 ANXA4 ANXA7 AP1AR APEH APEX2 APMAP APOH APOL3 APOOL APPBP2 ARHGAP15 ARHGAP35 ARID4B ARIH2 ARL2 ARL2BP ARL6IP6 ARMC6 ARNT ASF1B ASL ASMTL ASPH ASS1 ATAD1 ATE1 ATG4B ATL3 ATM ATP11B ATP13A1 ATP13A3 ATP5F1A ATP5F1B ATP5F1C ATP5F1D ATP5ME ATP5MG ATP5MJ ATP5MK ATP5PB ATP5PO ATP6V0A2 ATP6V1E1 ATP6V1F ATP6V1H ATR ATXN3 AURKA AURKB BABAM1 BABAM2 BACC1 BAG5 BATF BAZ2A BBX BCAS3 BCKDHA BCKDHB BCL3 BCS1L BDH2 BECN1 BET1 BICD2 BLK BLNK BLVRA BNIP1 BORCS8-MEF2B BRAT1 BSDC1 BTBD9 BTF3 BTN3A2 BUB1 BUB3 BZW1 C12orf75 C18orf32 C2orf69 C3 C3orf38 C4BPA C8orf82 C9orf78 CABIN1 CACTIN CAMK1D CAMK2D CANT1 CANX CAPN15 CAPRIN1 CARD19 CARM1 CARS2 CASP2 CASP3 CASP7 CASP9 CAST CBR4 CBX3 CBX6 CCDC127 CCDC18 CCDC43 CCDC51 CCDC90B CCDC93 CCL22 CCNA2 CCNB1 CCNB2 CCNDBP1 CCNL2 CCPG1 CCR10 CD19 CD22 CD226 CD2AP CD37 CD38 CD40 CD55 CD69 CD72 CD80 CDC123 CDC20 CDC37 CDC45 CDCA2 CDCA3 CDCA5 CDCA8 CDIPT CDK1 CDK4 CDK5RAP1 CDK5RAP2 CDK5RAP3 CDK9 CDS2 CENPB CENPC CENPE CENPF CENPM CENPV CEP131 CEP152 CEP350 CEP85 CEPT1 CERS4 CETN3 CHAC2 CHAF1A CHAF1B CHCHD2 CHCHD3 CHD2 CHD7 CHEK1 CHID1 CHMP1B CHMP2B CHMP4B CHORDC1 CHTOP CIAO2B CIAPIN1 CIP2A CIRSR CISD1 CISD2 CIT CKAP2 CKAP5 CKS1B CKS2 CLCC1 CLCN7 CLINT1 CLIP1 CLPB CLPP CLPTM1 CLPX CLSPN CLUH CMAS CMTR1 CNBP CNOT4 COA1 COA5 COASY COG1 COG2 COG3 COG5 COG6 COG7 COG8 COIL COMP COMT COPG2 COPS7A CORO7 COX16 COX4I1 COX6C COX7A2 COX7A2L COX7B COX7C COXFA4 CPNE2 CPT2 CR1 CR2 CRYZ CSDE1 CSNK1A1 CSNK1D CSNK1E CTBP1 CTBS CTH CTNNA1 CTSB CUL1 CUX1 CYB5B CYB5R2 CYB5R3 CYBC1 CYC1 CYFIP2 CYP51A1 DAPK2 DARS2 DCAF5 DCAF6 DCXR DDB1 DDHD1 DDRGK1 DDX19A DDX20 DDX21 DDX28 DDX3X DDX5 DDX60 DENND11 DENND4A DENND4C DERA DGAT1 DGCR8 DGKA DGKH DGLUCY DHDDS DHFR DHRS11 DHRS4 DHRS7 DHRS7B DHTKD1 DHX30 DHX36 DHX38 DHX58 DHX8 DIABLO DIAPH1 DIAPH2 DIP2B DLAT DLD DLGAP5 DLST DMXL1 DNAJA1 DNAJB12 DNAJB6 DNAJC11 DNAJC13 DNAJC14 DNAJC15 DNAJC19 DNAJC7 DNAJC9 DNASE2 DNMT1 DNPH1 DOCK7 DPAGT1 DPM1 DPM3 DPP8 DTD1 DTL DUSP11 DUSP22 DUT DYNC1LI2 DYNLL1 EAF2 EBI3 ECD ECH1 ECI1 ECI2 EDF1 EDRF1 EEF1A1 EEF1D EEF1G EEF2 EFL1 EHD4 EIF1AX EIF2A EIF3A EIF3B EIF3C EIF3E EIF3G EIF3H EIF3I EIF3L EIF4A1 EIF4B EIF4E EIF4E2 EIF4G1 ELAC2 ELL ELL2 ELMOD2 ELOA EMC2 EMC3 EMC4 EMC6 EMC8 EML2 ENDOD1 EPHX2 EPM2AIP1 EPN1 EPS15 EPSTI1 ERAL1 ERAP1 ERCC2 ERCC6 ERCC6L ERG28 ERGIC1 ERI3 ERLIN1 ERLIN2 ERMP1 ERO1A ERO1B ESYT2 ETFA ETFDH ETNK1 ETV6 EVL EXD2 EZH2 FABP5 FADS1 FADS2 FAHD2A FAM111A FAM111B FAM114A2 FAM162A FAM193B FAM20B FAM234A FAM32A FAM3C FANCD2 FANCI FASN FASTKD2 FBLN1 FBXL8 FBXO22 FBXO28 FBXO7 FCHSD1 FDFT1 FECH FEM1B FEN1 FERRY3 FGF2 FGR FHIP2A FIP1L1 FIRRM FLI1 FLNA FLNB FLVCR1 FLYWCH2 FMNL1 FN1 FNDC3A FPGT FSAF1 FTSJ1 FUT8 FYCO1 FYTTD1 G3BP1 G3BP2 GALNT1 GALNT2 GANAB GAR1 GATAD2A GATD3 GC GCC1 GCDH GCSAM GDF15 GEMIN4 GEMIN8 GEN1 GFM1 GFOD1 GGPS1 GHITM GIGYF2 GINS3 GINS4 GK GLA GLCCI1 GLIPR2 GLUD1 GLYR1 GNB4 GNG5 GNL1 GNL2 GNPNAT1 GNPTAB GOLGA5 GORASP2 GOT2 GPAA1 GPATCH11 GPD2 GPI GPN2 GRAMD1B GRHPR GRIPAP1 GRSF1 GSTM1 GSTZ1 GTPBP1 GTSE1 GUSB H1-0 H1-10 H1-2 H1-3 H1-4 H3-3A H6PD HABP2 HACD2 HADH HADHA HADHB HAT1 HCFC1 HDAC6 HDDC2 HDLBP HELLS HEXIM1 HIBADH HIC1 HINT2 HIVEP1 HLA-DQA1 HLA-E HLA-F HMCES HMGB3 HMGCL HMGCR HMGCS1 HMGN4 HMMR HMOX2 HNRNPA1 HNRNPLL HNRNPUL2 HP1BP3 HSD17B12 HSD17B8 HSDL2 HSP90AA1 HSP90AB1 HSPA4 HSPA8 HSPBP1 HSPH1 HUWE1 HVCN1 HYPK IARS2 ICAM1 IDE IDH1 IDH2 IDH3B IDH3G IDI1 IER3IP1 IFI16 IFIH1 IFIT2 IFIT5 IFRD1 IFT25 IKBIP IKBKB ILKAP IMMT INCENP ING1 INPP5D INPPL1 INTS6L IPO11 IPO13 IPO5 IPO8 IQGAP1 IREB2 IRF2 IRF4 IRF7 IRF9 ISCU ISG20L2 ITGAL ITGB7 ITIH2 ITIH3 ITIH4 ITPR1 ITPR2 ITPRID2 JADE2 JAGN1 JMJD6 JPT1 JUNB KDM5C KDSR KEAP1 KIAA1217 KIDINS220 KIF11 KIF15 KIF20A KIF20B KIF23 KIF4A KLF16 KLHDC4 KLHL22 KNL1 KNSTRN KPNA2 KPNA3 KRI1 L2HGDH LAMC1 LAMP2 LANCL2 LAPTM5 LARP1 LARP4 LAT2 LBR LCLAT1 LDHB LEMD2 LETM1 LETMD1 LGALS3BP LGALS8 LIG1 LIMD2 LLPH LMAN1 LMAN2 LMBR1 LMBRD2 LMNB2 LNPEP LNPK LONP1 LRBA LRCH1 LRCH3 LSS LTV1 LUC7L LUM LUZP1 LY75 LYRM7 LYRM9 LZTFL1 M6PR MACROH2A1 MACROH2A2 MAD2L1 MAIP1 MAK16 MALSU1 MALT1 MAN2A2 MAN2B1 MAN2C1 MAP1S MAP3K5 MAP4K1 MAPK3 MAPK8 MAPKAPK5 MAPRE1 MARCKS MAT2A MBD1 MBD3 MCCC1 MCFD2 MCM3AP MCMBP MCOLN2 MCRIP2 MCUR1 MDH2 MEAF6 MECP2 MECR MEMO1 METAP1 METAP2 METTL14 METTL3 MFSD1 MICOS10 MIEN1 MIER1 MKI67 MKLN1 MKRN2 MLLT1 MLYCD MMAA MMAB MMUT MNDA MOB4 MON1B MORF4L1 MORF4L2 MOSPD2 MPG MPHOSPH8 MPRIP MPV17 MRE11 MRM3 MRPL32 MRPS18B MRPS21 MRPS25 MRPS26 MRPS33 MRPS35 MRTFB MRTO4 MSTO1 MT-ATP8 MT-CO2 MT-CYB MT-ND2 MT-ND3 MTA2 MTFP1 MTHFD1L MTHFS MTIF2 MTIF3 MTRR MTX1 MTX2 MX2 MYCBP MYCBP2 MYEF2 MYH9 MYO1C MYO9B N4BP1 NAA10 NAA40 NAA50 NAGK NAPRT NAPSA NARS2 NAT1 NAT14 NBN NCAPD2 NCAPG NCAPH NCDN NCKAP1L NCLN NCOA5 NCOA6 NDC1 NDC80 NDUFA10 NDUFA11 NDUFA12 NDUFA13 NDUFA3 NDUFA7 NDUFA9 NDUFAF2 NDUFAF7 NDUFB1 NDUFB10 NDUFB11 NDUFB2 NDUFB3 NDUFB4 NDUFB5 NDUFB6 NDUFB7 NDUFB8 NDUFB9 NDUFC2 NDUFS1 NDUFS2 NDUFS3 NDUFS4 NDUFS5 NDUFS7 NDUFV1 NDUFV2 NDUFV3 NEDD9 NEK9 NEU1 NEURL4 NF2 NFATC2IP NFKB2 NFKBIB NFKBIE NGLY1 NID1 NIN NIPSNAP1 NIPSNAP2 NIPSNAP3A NIT1 NKRF NLE1 NME2 NNT NOA1 NOAZFP NOC3L NOL12 NOM1 NOP14 NOP16 NOP56 NOPCHAP1 NOSIP NPC1 NR2C2 NR3C1 NRDC NRGN NRM NSD2 NT5C NT5DC1 NT5DC2 NUB1 NUBPL NUDC NUDT1 NUDT16L1 NUF2 NUFIP2 NUMB NUP210 NUP35 NUP58 NUSAP1 OAS3 OASL ODR4 OFD1 OGA OGDH OGFOD1 OGT OPA3 ORC6 OSBPL11 OSBPL8 OSBPL9 OSGEPL1 OTUD4 OXCT1 P2RX4 PAAF1 PABPC1 PACS1 PAK2 PANK1 PAPOLA PARS2 PARVB PBDC1 PBK PCBP1 PCBP2 PCCA PCCB PCK2 PCLAF PCM1 PCNA PCYOX1 PCYOX1L PDCD2 PDCD2L PDCD4 PDCL3 PDHX PDIA5 PDK3 PDLIM1 PDLIM5 PDP1 PEX1 PFAS PFKL PGP PGPEP1 PGRMC2 PHAX PHB1 PHB2 PHF23 PHKB PIGK PIGS PIGT PIK3CD PIKFYVE PINX1 PIP4K2A PIP4P1 PITPNM1 PLAT PLCG2 PLD3 PLEK PLEKHF2 PLGRKT PLIN3 PLK1 PLOD3 PLRG1 PML PMS1 PNKP PNP PNPLA8 POC1A POLA1 POLA2 POLB POLDIP2 POLE POLE3 POLG POLR1F POLR3G POLR3GL POR POT1 PPA2 PPCS PPM1A PPM1G PPP1R21 PPP1R9B PPP2R1B PPP4R2 PPP4R3A PPP4R3B PRDX5 PREX1 PRIM1 PRIM2 PRKAA1 PRKAR1B PRKCI PRKD2 PRKRA PRMT1 PRRC2B PRRC2C PRRT3 PRUNE1 PRXL2A PSIP1 PSMB5 PSMB6 PSMB7 PSMD9 PSME3 PSME4 PSMF1 PSPH PTBP3 PTCD1 PTDSS1 PTER PTGES2 PTP4A2 PTPMT1 PTRH2 PUM2 PURA PURB PUS1 PUS7L PXK PYCR1 PYCR2 QNG1 QPCTL RAB10 RAB14 RAB21 RAB24 RAB28 RAB2A RAB2B RAB30 RAB31 RAB39B RAB3GAP1 RAB3GAP2 RAB4A RAB4B RAB5A RAB5IF RAB6A RAB7A RAB9A RABEP1 RABGGTB RAC2 RACGAP1 RACK1 RAD17 RAD18 RAD50 RAD51 RAD51AP1 RAD54B RAF1 RALB RALY RANGAP1 RARA RASA3 RASAL3 RASGRP1 RASSF5 RBIS RBKS RBM12B RBM3 RBM4B RBPJ RBSN RCN1 RDH11 RDH14 REL RELCH RETREG3 RFFL RFX5 RHBDD1 RHBDD2 RHOT1 RIF1 RIN3 RIOK2 RMC1 RMDN2 RMND1 RMP64 RNASEH1 RNF10 RNF114 RNF25 RNF34 RPL12 RPL22L1 RPL23A RPL36A RPP25L RPRD2 RPS10 RPS15 RPS19 RPS21 RPS27 RPS28 RPS29 RPS6KA1 RPS6KB2 RPS7 RPUSD1 RPUSD3 RPUSD4 RRAGA RRBP1 RRM1 RRM2 RRP36 RRP9 RSBN1L RTCA RTF2 RTN2 RTN3 RUSF1 RWDD1 RXRA S1PR2 SAAL1 SACM1L SACS SAFB2 SAMD1 SAMD9 SAMM50 SARS2 SART3 SBF1 SBNO1 SCAMP4 SCD SCIMP SCO1 SCRIB SCRN1 SDAD1 SDC4 SDE2 SDHA SDHAF2 SDHAF3 SDHB SDHC SDR39U1 SEC22A SEC22B SELENOH SELL SELPLG SEMA4A SEMA4D SENP1 SENP6 SEPTIN6 SERBP1 SERF2 SERPINB10 SERPINB9 SERPINE1 SERPINE2 SERPINF1 SETD3 SFT2D3 SFXN1 SGO2 SGPL1 SH2B2 SHCBP1 SHFL SHMT2 SINHCAF SIPA1 SIRT5 SKA1 SKIC3 SLAMF1 SLAMF6 SLAMF7 SLC12A4 SLC19A1 SLC25A1 SLC25A11 SLC25A12 SLC25A13 SLC25A19 SLC25A20 SLC25A22 SLC25A40 SLC25A44 SLC25A46 SLC29A1 SLC2A5 SLC30A6 SLC30A9 SLC33A1 SLC35B2 SLC35E1 SLC37A4 SLC38A1 SLC38A5 SLC39A7 SLC39A9 SLC43A3 SLC4A2 SLC52A2 SLC75A1 SLC7A6OS SLC9A7 SLFN13 SLTM SMAP1 SMAP2 SMARCAL1 SMC2 SMC4 SMG7 SMIM20 SMIM7 SMN1 SMPD2 SNF8 SNX17 SNX2 SNX29 SORD SP100 SP110 SP140 SP4 SPAG5 SPATA13 SPATS2 SPEN SPPL2A SPTY2D1 SQLE SQOR SRGAP2 SRGN SRI SRP14 SRP68 SRP72 SRPX SRR SRSF4 SRSF6 SSBP1 SSBP2 SSBP4 SSNA1 SSU72 ST13 STARD3NL STAT3 STAU1 STEEP1 STIM1 STOML2 STRAP STRIP1 STRN3 STUB1 STX16 STX17 STX4 STX5 STX6 STX7 STXBP3 SUCLG1 SUCLG2 SUGP1 SUGP2 SUGT1 SUN1 SUN2 SUPT3H SUPT5H SUPV3L1 SURF6 SUV39H1 SUZ12 SYNGR2 SYTL1 TACC3 TACO1 TAP2 TAPBP TARS2 TASOR TBC1D17 TBC1D22A TBC1D5 TBL2 TCEAL4 TCF3 TCF7 TELO2 TENT2 TEX10 TEX30 TFAM TFAP4 TFB2M TFE3 TFEB TFRC TGFBI TGM2 TGOLN2 THADA THBS1 THUMPD3 TIA1 TIFA TIMM17A TIMM17B TIMM29 TIMMDC1 TIPIN TM9SF3 TM9SF4 TMA7 TMED1 TMED10 TMED2 TMED4 TMED5 TMED7 TMEM11 TMEM120A TMEM135 TMEM154 TMEM161B TMEM167B TMEM186 TMEM192 TMEM205 TMEM208 TMEM209 TMEM214 TMEM237 TMEM243 TMEM245 TMEM38A TMEM41B TMEM43 TMEM87B TMLHE TMOD2 TMPO TMPPE TMX2 TMX3 TMX4 TNC TNFAIP2 TNFAIP3 TNFAIP8 TNFRSF13B TNFRSF13C TNFRSF17 TNFRSF8 TNIK TNPO2 TOE1 TOM1L2 TONSL TOP2A TOP2B TOPBP1 TOR1A TPCN1 TPP2 TPX2 TRADD TRAF1 TRAF3IP2 TRAF5 TRAF7 TRAM1 TRAPPC12 TRAPPC9 TREX1 TRIM22 TRIM26 TRIM38 TRIP10 TRIP11 TRIP12 TRIR TRMT10A TRMT1L TRMT6 TRNT1 TRPT1 TSLIG3A TSLIG3B TSPAN31 TSPO TSR3 TSTD1 TTC19 TTC4 TTF1 TTK TUBB4B TWF1 TXLNA TXNDC15 TXNDC9 TYMS UBA52 UBA7 UBAP2 UBAP2L UBE2L3 UBE2O UBE2S UBE2T UBL5 UBN2 UBXN4 UBXN7 UCK2 UFC1 UFL1 UHRF1 UNC119 UNC45A UPF2 UPP1 UQCR10 UQCRB UQCRC2 UQCRFS1 UQCRQ URGCP USF2 USP1 USP13 USP15 USP16 USP19 USP22 USP25 USP30 USP35 USP36 USP48 USP7 USP9X VAMP4 VAPA VAT1 VAV2 VDAC1 VDAC2 VDAC3 VKORC1 VKORC1L1 VMP1 VPS13C VPS33B VPS45 VTI1A VWA8 WARS1 WARS2 WASHC5 WBP11 WDHD1 WDR11 WDR13 WDR59 WDR6 WDR73 WDR91 WDTC1 WIPI1 WIPI2 WRAP53 WWP2 XIAP XPO6 XRN2 YARS1 YBX1 YEATS4 YIPF4 YIPF6 YME1L1 YTHDF2 YWHAH ZBTB32 ZC3H7A ZC3H7B ZC3H8 ZC3HAV1 ZC3HC1 ZCCHC3 ZDHHC13 ZDHHC5 ZFAND6 ZFC3H1 ZFP36L2 ZMYM3 ZNF106 ZNF217 ZNF22 ZNF296 ZNF428 ZNF512 ZNF593 ZNF687 ZNF706 ZNF800 ZNHIT3 ZNRD2 ZWILCH ZWINT

Column: 41467_2019_12160_MOESM5_ESM.xlsx-Phospho-proteomics-Gene
Caption: identified as significantly regulated by MCM in both the RNA-seq and proteomics results. Additionally, 80**2**  Supplementary Data 2
Genes (322): AAK1 ABCF1 ABI1 ACIN1 AEBP2 AHSG AKAP8L ALDOC AMBRA1 ANKRD17 ANLN AP1M1 API5 ARFGEF1 ARHGAP27 ARHGEF1 ARL6IP4 ASAP1 ATAD5 ATG9A BAZ1B BAZ2A BCL3 BCLAF1 BMS1 BPTF BRAP C9orf78 CAAP1 CACNA1A CAD CANX CBX3 CCDC137 CCDC86 CCM2 CDC20 CDCA3 CDCA8 CDKN1A CHAF1A CHAF1B CHAMP1 CHD2 CHD3 CHLSN CIC CIT CLUH CNOT3 COPA COPS3 CPNE3 CTNNBL1 CTPS1 CTTN CUL4B DBNL DCAF6 DDHD1 DDX20 DDX21 DDX24 DGCR8 DHX36 DIDO1 DLGAP5 DNMT1 DOCK2 DTL DYRK1A EDC3 EEF1D EEF2K EFHD2 EHBP1L1 EIF4B EIF5B EME1 EML4 ERBIN FANCD2 FBXO28 FIP1L1 FLCN FLI1 FNBP1 FOXK2 FTH1 FTSJ3 FUBP1 FZR1 G3BP1 GABPA GDAP1 GOLPH3 GPATCH8 GPHN GRAMD1B GSE1 HDGF HDGFL2 HDLBP HIC1 HMGA1 HMGCS1 HNRNPA2B1 HNRNPC HNRNPD HNRNPM HNRNPUL2 HSF1 HTT HUWE1 IFI16 ILF3 IQSEC1 IRF2BPL ITSN2 IWS1 JMJD6 JPT1 JPT2 KAT7 KDM2A KIF15 KPNA2 KPNA3 LARP1 LARP4 LARP7 LAT2 LBR LCK LIG1 LIMA1 LMNA LRRFIP1 LRWD1 LSM14A MACROH2A1 MAP1S MAP4K1 MAP7D1 MAP7D3 MAPK8IP3 MARCKS MARCKSL1 MATR3 MCM2 MCM4 MDC1 MECP2 MKI67 MORF4L2 MRTFA MYBBP1A MYCBP2 MYEF2 MYH9 MYO18A MYO9B NAGK NCAPG NCOR1 NFKB1 NKAP NKRF NMT1 NOLC1 NOP14 NOP2 NOP56 NPAT NUCKS1 NUFIP2 NUP153 NUP98 OSTF1 OSTM1 PAK1IP1 PAK2 PARN PARP2 PBRM1 PCBP2 PCIF1 PCM1 PDCD4 PDS5B PEAK1 PELP1 PEX1 PHIP PKMYT1 PKN1 PML POGZ POM121 POP1 PPAN PPP4R2 PPP6R3 PRKAR2A PRKCB PRKCD PRRC2C PSEN1 PSIP1 PSMD2 PTDSS1 PTPN2 PTPRC RAB8A RAD21 RALBP1 RANBP2 RASAL3 RB1 RBM33 RBM5 RBMX RBMXL1 RECQL RECQL4 RFTN1 RFX7 RIF1 RIOK2 RMDN3 RNF139 RNF20 RNPC3 RNPS1 RPL22L1 RPRD2 RPS3 RPS6 RRBP1 RRP1B RSL1D1 SAFB SCAF8 SF3B1 SF3B2 SH3PXD2A SHCBP1 SIPA1 SIPA1L1 SLTM SMAP2 SMARCC1 SNRNP70 SP100 SP110 SP140 SP4 SPDL1 SPEN SRA1 SRCAP SRRM1 SRRM2 SRSF1 SRSF4 SRSF6 SSH1 STK10 STK26 STMN1 STRIP1 STT3B STUB1 STX4 SUB1 SUPV3L1 TASOR TBC1D10C TBC1D15 TCEAL4 TCF20 TCOF1 THRAP3 TICRR TIMELESS TLE3 TMPO TNFAIP3 TNFRSF17 TOP2A TOP2B TPR TPX2 TRA2A TRIM22 TRIM24 TRIM25 TSC2 TTF1 TXLNA UBAP2L UBE2V1 UBE4B UFL1 UNC93B1 UNG USP24 USP8 UTP14A XPC XRCC6 XRN2 YBX1 ZBTB21 ZC3H13 ZC3H14 ZC3H18 ZC3HC1 ZNF106 ZNF318 ZNF687 ZRANB2
